Source: Rummagene, which extracts columns of genes from supplementary tables. Genes are given as human symbols even where the study used another organism, and not in the table's order.

Genes (7): IL15 IL2 IL10 VEGFA IL6 EGF IL17A
Column: SCI2016-1929536.nxml--Cytokine_name
Caption: a lot of cytokines including GM-CSF, IL-15, IL-6, IL-8, TNF-α, IL-1β, IL-2, and IL-10 (**Table 1**)  Identification of cytokine from hucMSCs-exosomes and hucMSCs using LuminexGM-CSFIL-15IL-17IL-6IL-8TNF-αIL-βIL-2EGFIL-10VEGF

Paper: PMC5220513
